Paper: PMC9817296
Source: Rummagene, which extracts columns of genes from supplementary tables. Genes are given as human symbols even where the study used another organism, and not in the table's order.

Column: 10020_2022_Article_586.nxml--TFs
Caption: summarizes the effects of different transcription factors on VSMCs during the atherosclerotic process (Table **1**)  VSMC regulation by Transcription factor in response to atherosclerosisKLF4KLF2KLF5KLF15NF-κBMYOCDOCT4TCF21PTENNRF2CHOPFOXOGAXSP1NFAT5STATPAX9RUNX2SLUGMEF2CHIF-1TR3AP1
Genes (19): DDIT3, JUN, KLF15, KLF2, KLF4, KLF5, MEF2C, MEOX2, MYOCD, NFAT5, PAX9, POU5F1, PTEN, RUNX2, SETD2, SNAI2, SOAT1, SP1, TCF21
